Gene lists read by software from the paper's tables and supplementary files (Rummagene). Names were converted to human gene symbols, whatever the organism studied; row order is not kept.

Genes (83): ADCK5, AGRN, ANKRD27, ARHGAP30, ATP13A1, BRD4, CAMSAP3, CARMIL2, CASKIN2, CHERP, COL1A1, COQ8A, CPSF1, DDX27, DENND4B, DHPS, DNASE1L2, DOCK6, EDC4, EEF1D, EIF2B5, EML3, ENO3, ERBB2, FBXL6, FZR1, GDI1, GRINA, HDAC5, HDGFL2, HGS, HOOK2, HSPG2, IMPDH1, INTS1, IVD, JUP, KHSRP, LAMA5, LMNA, LRP1, MAST1, MED15, MYH9, NELFE, NIBAN2, PFDN6, PIEZO1, PIM3, PITRM1, PKD1, PLXNA1, PNPT1, POLD1, POLR2A, PPP1CA, PPP6R1, PRPF8, PSMB10, PTCH2, RAB34, REC8, REEP4, RIPOR1, RRP36, RRP9, SCAMP3, SCYL1, SIDT2, SIGMAR1, SLC27A4, SREBF1, TBL3, TCEA2, TCIRG1, TRAPPC14, TRIOBP, TUFM, UBXN6, ULK3, UNK, YDJC, ZBTB17
Column: ncomms11538-s3.xlsx-Human_agotrons_hg19-Name
Caption: Supplementary Data 2Annotated agotrons

Paper: PMC4869172
